Paper: PMC7646169
Source: Rummagene, which extracts columns of genes from supplementary tables. Genes are given as human symbols even where the study used another organism, and not in the table's order.

Column: jcav11p7146.nxml--GeneSymbol
Caption: Table **3**  Top 10 downregulated circRNAs in the ccRCC tissues screened by fold changes (FC) and P value. CircRNA ID was based on circBase (http://www.circbase.org/)TPTEP1ZXDCTTLL1SCNN1ARFX8BCAT2TPTE2P3SENP5ME1PLXNB2ZC3H13
Genes (9): ZXDC, BCAT2, SENP5, TTLL1, ZC3H13, SCNN1A, ME1, PLXNB2, RFX8
